Paper: PMC12886075
Source: Rummagene, which extracts columns of genes from supplementary tables. Genes are given as human symbols even where the study used another organism, and not in the table's order.

Column: mmc1.docx-1-Name
Genes (31): ACBD6, BABAM1, BACH2, CFAP36, COMP, CTDP1, CUTA, DMP1, GADD45G, HACE1, HSPB1, LDOC1, MAGEA9, MCCC1, MRFAP1L1, N4BP1, PDE1B, PPM1E, PSMA3, RNH1, RUVBL1, RUVBL2, SEC13, SHCBP1, SMS, SRRD, TXLNB, USP7, VWA8, ZNF696, ZNF783

Column: mmc1.docx-2-Gene_symbol
Genes (12): ALB, ATP5F1B, DSP, FCGR1A, FLNA, H4C1, HBA1, HBB, HSPA5, HSPB1, RPS27A, VIM
